Source: Rummagene, which extracts columns of genes from supplementary tables. Genes are given as human symbols even where the study used another organism, and not in the table's order.

Genes (18): CCNO CDH3 CLDN2 COL1A1 COL8A1 ETV4 FOXQ1 GJB4 KLK6 MMP11 OLR1 S100P SERPINB5 SPP1 SULF1 THBS2 VCAN VSNL1
Column: bjc2012220x1.doc-0-Acronym
Caption: Click here for additional data file

Paper: PMC3389417
